Paper: PMC11950551
Gene lists read by software from the paper's tables and supplementary files (Rummagene). Names were converted to human gene symbols, whatever the organism studied; row order is not kept.

Column: 44164_2025_Article_85.nxml-Table_1-Gene
Genes (7): ZBTB16, STRA8, CREM, NANOG, SOX2, THY1, UCHL1
